Paper: PMC8456648
Source: Rummagene, which extracts columns of genes from supplementary tables. Genes are given as human symbols even where the study used another organism, and not in the table's order.

Column: 13046_2021_2059_MOESM1_ESM.docx-0-Gene
Caption: cycles, followed by the melting curve stage. Quantitative PCR primers were shown in Table **S1**  Additional file 1: Supplementary Figure S1. (A) Immunofluorescence staining was performed to verify the successful construction of PTK6 knockdown CRC cells. The scale bar represents 5 μm. (B) Representative flow cytometery images show the influence of PTK6 on the apoptosis of CRC cells. (C) Representative flow cytometery images demonstrate the effects of PTK6 on the cell cycle progression of CRC cells. (D) Cell viability analyses were performed in PTK6 silencing CRC cells after 5-FU and L-OHP treatment (mean ± SD, n = 3). Supplementary Figure S2. (A) The GSEA results indicate the enrichment of gene sets related to chemoresistance pathways in PTK6 overexpression CRC tissues from GSE73360. (B) The correlations of PTK6 with chemoresistance related genes were detected from TCGA database. (C) The in vitro limiting dilution assay shows the effects of PTK6 on the formation of CSC spheres. (mean ± SD, n = 12), likelihood ratio test. (D) Tumor sphere formation assays indicate that silencing of PTK6 decreases the sphere formation of CSC cells. Scale bar represents 100μm. The right panel shows the relative fold change of sphere number. (mean ± SD, n = 3) (E) Real-time q-PCR results demonstrate a reduced expression of chemoresistance related genes in PTK6 silencing CRC cells. (mean ± SD, n = 3) (F-G) Representative flow cytometery images show the distribution of the CD133+ and SOX2+ cells in control and PTK6 silencing CRC cells. (mean ± SD, n = 3). *P< 0.05, **P < 0.01, ***P < 0.001. Supplementary Figure S3. (A) Tumor sphere formation assays show the representative spheres formed by vector, WT, PTK6-KM and PTK6-YF overexpression CRC cells. Scale bar represents 50 μm. (B) Real-time qPCR results show the expression of stem cell markers in vector, WT, PTK6-KM and PTK6-YF overexpression CRC cells. (mean ± SD, n = 3) (C) Representative flow cytometery images show the distribution of the CD133+ and SOX2+ cells in vector, WT, PTK6-KM and PTK6-YF overexpression CRC cells. Supplementary Figure S4. (A) The correlations between the expression of STAT3 and stemness related genes were detected using the GEO database. (B) Kaplan-Meier curves of overall survival in CRC patients from Nanfang cohort were evaluated based on the expression of p-JAK2 and p-STAT3. The H-score was used as the cut-off to distinguish high and low protein expression. Supplementary Figure S5. (A) Western blot assays show the influence of XMU-MP-2 on the activation of JAK2/STAT3 pathway and the expression of stem cell markers. (B) The influence of XMU-MP-2 on the viability of CRC cells. (C) Clone formation assays show the influence of XMU-MP-2 on CRC cell proliferation in vector, WT, PTK6-KM and PTK6-YF overexpression CRC cells. (D) Representative flow cytometery images show the distribution of the CD133+ cells in vector, WT, PTK6-KM and PTK6-YF overexpression CRC cells. Supplementary Figure S6. (A) IHC s [...]
Genes (14): SALL4, BMI1, ABCC1, NANOG, PTK6, PROM1, GAPDH, ABCG2, GSTP1, ABCB1, EPCAM, POU5F1, SOX2, TOP2A
